Paper: PMC7546355
Source: Rummagene, which extracts columns of genes from supplementary tables. Genes are given as human symbols even where the study used another organism, and not in the table's order.

Column: DataSheet_1.docx-0-Gene_ID
Caption: borders were approximated by intracorporeal suturing. The rolled surgical meshes (prepared as shown in **Supplementary Figure 1**)  Click here for additional data file
Genes (31): ACTA2, ARG1, BPI, CCL2, CELA1, COL1A1, COL3A1, CXCL2, CXCL8, DES, FOXP3, HPRT1, IFNG, IL10, IL12A, IL13, IL17A, IL1B, IL2, IL4, IL5, IL6, MMP2, MMP9, MRC1, NOS2, TGFB1, TIMP1, TIMP2, TNF, VEGFA
